Paper: PMC4161303
Source: Rummagene, which extracts columns of genes from supplementary tables. Genes are given as human symbols even where the study used another organism, and not in the table's order.

Column: pgen.1004585.s006.xlsx-SuppTab_rhos_txt-Tables_S3
Caption: between %C2G and three components of MMR: MSH2, MSH6, and MBD4 (Figure 5B and **Table S3**)  Correlations between the expression of mismatch repair, base excision repair and Tet genes and C to G transversion rates across 346 cancer genomes.(XLSX)  Click here for additional data file
Genes (51): TET1 NEIL3 TP53 MLH3 MSH2 EXO1 ERCC6 USP47 PMS1 OGG1 TET2 TP73 SETD2 LIG3 POLB PARP2 HMGA2 PCNA PRMT6 POLD2 SMUG1 MSH3 NTHL1 DNA2 CCNO POLD1 PARP1 NEIL2 PMS2 NEIL1 APEX1 POLD3 LIG1 HMGA1 MBD4 FEN1 TREX1 UNG MSH4 MSH6 HUWE1 ABL1 XRCC1 POLD4 TDG MLH1 TET3 MSH5 MPG WRN MUTYH
